Paper: PMC12824187
Source: Rummagene, which extracts columns of genes from supplementary tables. Genes are given as human symbols even where the study used another organism, and not in the table's order.

Column: 41467_2025_67515_MOESM1_ESM.pdf-3-GYS2; 41467_2025_67515_MOESM1_ESM.pdf-8-Tubulin
Genes (5): UCP1, PYGL, ESRRG, ESRRA, AGL

Column: 41467_2025_67515_MOESM1_ESM.pdf-8-Unnamed_1
Genes (5): PYGL, AGL, UCP1, ESRRG, GYS1
